Paper: PMC8189038
Gene lists read by software from the paper's tables and supplementary files (Rummagene). Names were converted to human gene symbols, whatever the organism studied; row order is not kept.

Column: pr1c00391_si_003.xlsx-Differentially_abundant_protein-Unnamed_2
Genes (110): ACE, ACP3, ANGPTL2, ANTXR1, APLP2, APOA1, APOE, APOF, ATOX1, AXL, B2M, BMPR2, BST2, C3, C4A, C4B, CA1, CD177, CD248, CD33, CD34, CD44, CD55, CDH13, CFB, CLEC7A, COL14A1, COMP, CPE, CPZ, CRP, CYBA, CYCS, DPEP1, DSC2, EDNRB, FGA, FGB, FGFR2, FGG, FN1, FRMPD1, FSTL1, GC, GLRX, GREM1, HAMP, HMCN1, HMGA1, HMGN1, IFIT2, IL1RN, ISG15, KHSRP, KRT19, LCN1, LGALS3BP, LMO7, LPA, LRG1, LRP3, LTBP2, LTBP4, LYZ, MAP4, MGP, MUCL1, MX1, NEO1, NGFR, NPHS2, NUDT5, ORM1, ORM2, OSTN, PAPPA2, PEBP4, PI3, PIK3IP1, PLIN3, PLS3, PLSCR1, POMC, PROCR, RPL8, S100P, SAA1, SERPINC1, SFRP4, SLC36A2, SLC47A1, SLC5A1, SLC5A10, SLURP1, SLURP2, SMIM24, SOD2, SSB, SUSD5, TFF3, TGM3, THBS4, TMPRSS2, TNC, TNFSF13B, TNXB, TYMP, VCAN, XPNPEP2, YBX3

Column: pr1c00391_si_002.xlsx-Urine_SARS_TP_TMT_24Fr_Proteins-Unnamed_2
Genes (1261): A1BG, A2M, A2ML1, ABCB1, ABHD14B, ACAN, ACE, ACE2, ACO1, ACP2, ACP3, ACTB, ACTG2, ACTN4, ACVR1B, ACY1, ACY3, ADAM22, ADAMTS1, ADAMTS2, ADAMTSL2, ADAMTSL4, ADD3, ADGRF5, ADGRG1, ADGRG6, ADGRL1, ADGRL4, ADH5, ADIPOQ, ADIRF, ADM, AFM, AGA, AGRN, AGT, AHCY, AHCYL1, AHNAK, AHSG, AIF1L, AKAP12, AKR1A1, AKR1B1, AKR1C2, AKR7L, ALCAM, ALDH1A1, ALDH1L1, ALDH2, ALDH7A1, ALDH9A1, ALDOA, ALDOB, ALPI, AMBP, AMY1A, AMY2A, ANG, ANGPTL2, ANKRD2, ANP32B, ANPEP, ANTXR1, ANXA1, ANXA11, ANXA2, ANXA3, ANXA4, ANXA5, ANXA6, AOC1, AOX1, AP2B1, APCS, APEH, APLP2, APOA1, APOA2, APOA4, APOB, APOC2, APOC3, APOD, APOE, APOF, APOH, APOL1, APOM, APP, AQP2, ARG1, ARHGDIA, ARHGDIB, ARMH4, ARPC4, ARSA, ARSB, ARSF, ART3, ASAH1, ASGR1, ASGR2, ASS1, ATF7IP, ATOX1, ATP1A1, ATP1B1, ATP5F1A, ATP5IF1, ATP5MC1, ATP6AP1, ATP6AP2, ATP6V1A, ATP6V1C1, ATRN, AXL, AZGP1, B2M, B4GALT1, B4GAT1, BASP1, BBOX1, BCAM, BCAN, BDH2, BGLAP, BGN, BHMT, BID, BIN1, BKGD, BLMH, BMPR2, BOLA2, BPNT1, BROX, BSG, BST1, BST2, BTD, BTN2A1, C16orf89, C1QB, C1QTNF5, C1RL, C1S, C1orf116, C2, C3, C3AR1, C4A, C4B, C4BPA, C5, C6, C7, C8G, C9, CA1, CA2, CA4, CAB39, CACNA2D2, CADM1, CADM2, CADM3, CADM4, CALB1, CALCA, CALM3, CALML5, CALR, CAMP, CANX, CAP1, CAPG, CAPN1, CAPN2, CAPZA1, CASP14, CAST, CAT, CAVIN1, CAVIN2, CBR1, CCDC126, CCL21, CCL25, CCN2, CCN3, CCN5, CCT4, CCT8, CD14, CD151, CD163, CD177, CD200, CD209, CD248, CD27, CD300A, CD300E, CD300LF, CD300LG, CD320, CD33, CD34, CD36, CD40, CD44, CD47, CD55, CD58, CD59, CD5L, CD84, CD9, CD99L2, CDC42, CDH1, CDH11, CDH13, CDH15, CDH16, CDH17, CDH19, CDH2, CDH5, CDH6, CDHR2, CDHR5, CDSN, CEACAM7, CEACAM8, CEL, CELA2A, CETP, CFB, CFH, CFHR1, CFHR2, CFHR3, CFHR5, CFI, CFL1, CFL2, CGREF1, CHGA, CHGB, CHL1, CHMP1B, CHMP2A, CHMP2B, CHMP4B, CHMP5, CHODL, CILP2, CKB, CLEC14A, CLEC3B, CLEC4G, CLEC5A, CLEC7A, CLIC1, CLIC4, CLMP, CLN5, CLPS, CLPX, CLSTN3, CLU, CMBL, CNDP1, CNDP2, CNTFR, CNTN1, COCH, COL12A1, COL14A1, COL15A1, COL18A1, COL1A1, COL1A2, COL2A1, COL3A1, COL4A1, COL4A2, COL5A3, COL6A1, COL6A3, COLEC12, COMP, CORO1A, CORO1B, COTL1, COX17, COX6B1, CP, CPB1, CPE, CPM, CPN2, CPNE3, CPQ, CPVL, CPZ, CRABP2, CREB3L3, CREB3L4, CRELD1, CRIM1, CRISP3, CRNN, CRP, CRYAB, CRYL1, CRYM, CRYZ, CSF1, CSPG4, CSPG5, CST3, CST4, CST6, CSTA, CSTB, CTBS, CTH, CTSA, CTSB, CTSC, CTSD, CTSF, CTSH, CTSS, CTSZ, CTTN, CUBN, CX3CL1, CXADR, CXCL14, CXCL16, CYBA, CYCS, CYSTM1, CZIB, DAG1, DBI, DBN1, DCD, DCHS1, DCN, DCTN2, DCXR, DDAH1, DDAH2, DDC, DDR1, DDT, DEFA1, DEFB1, DKK3, DLK1, DLST, DMBT1, DNASE1, DNASE2, DNER, DPEP1, DPP3, DPP4, DPP7, DPT, DSC1, DSC2, DSG1, DSG2, DSG3, DSP, ECM1, ECRG4, EDA2R, EDN3, EDNRB, EEF1A1, EEF2, EFCAB14, EFEMP1, EFEMP2, EFNA1, EFNB1, EGF, EHD3, EHD4, EIF3B, EIF5A, EIF6, ELANE, EMCN, ENDOD1, ENG, ENO1, ENO3, ENOPH1, ENPEP, EPB41L2, EPB41L3, EPCAM, EPHA4, EPHA7, EPHB2, EPHB3, EPHB4, EPHB6, EPS8, EPS8L2, ERLIN2, ERN1, ERP44, ESAM, EZR, F10, F11, F11R, F12, F2, F5, F9, FABP1, FABP2, FABP3, FABP4, FABP5, FABP6, FABP7, FAH, FAM151A, FAM174A, FAM20C, FAM3B, FAM3C, FASN, FAT4, FBLN1, FBLN2, FBLN5, FBLN7, FBN1, FBP1, FBP2, FCAMR, FCGBP, FCGR3A, FCMR, FCN2, FDX1, FETUB, FGA, FGB, FGFR2, FGG, FKBP8, FLNA, FLNB, FLNC, FLOT2, FN1, FOLR1, FOLR2, FREM2, FRMPD1, FRZB, FSHB, FSTL1, FSTL3, FTCD, FUBP1, FUCA1, FUCA2, FURIN, FXYD2, FZD1, FZD4, GAA, GALM, GALNS, GANAB, GAP43, GAPDH, GAPDHS, GAS1, GAS6, GASK1B, GBA1, GC, GCHFR, GDA, GDF10, GDF15, GDI2, GDPD3, GGCT, GGH, GGT1, GGT5, GGT6, GINM1, GLA, GLB1, GLG1, GLRX, GM2A, GMDS, GMFG, GNAI2, GNAQ, GNAS, GNB1, GNS, GOLM1, GOLM2, GORASP2, GOT1, GP1BA, GP2, GP6, GPC1, GPC3, GPC4, GPD1, GPI, GPNMB, GPR180, GPR37L1, GPRC5A, GPRC5B, GPRC5C, GPT, GPX3, GRB2, GREM1, GRN, GSN, GSR, GSS, GSTA2, GSTM3, GSTO1, GSTP1, GUCA2A, GUCA2B, GUSB, H1-4, H2AC20, H2AZ2, H2BC21, H3C1, H4C1, HAMP, HAVCR2, HBA1, HBB, HBD, HDGF, HEBP2, HEG1, HEPACAM, HEXA, HEXB, HGFAC, HJV, HLA-A, HLA-DPB1, HLA-DRA, HLA-DRB1, HMCN1, HMCN2, HMGA1, HMGB2, HMGN1, HNRNPA2B1, HP, HPD, HPGD, HPN, HPX, HRG, HSP90AA1, HSP90AB1, HSP90B1, HSPA1B, HSPA2, HSPA4, HSPA5, HSPA8, HSPA9, HSPB1, HSPD1, HSPE1, HSPG2, HTRA3, HUWE1, HYAL1, HYOU1, ICAM1, ICAM2, ICOSLG, IDH1, IFI30, IFIT2, IFNAR2, IGF2, IGF2R, IGFALS, IGFBP1, IGFBP2, IGFBP3, IGFBP5, IGFBP6, IGFBP7, IGFLR1, IGLL1, IGSF8, IL13RA1, IL18BP, IL1R2, IL1RAP, IL1RN, IL2RA, IL4I1, IL6R, IL6ST, IMPA1, INHBB, INHBC, IQGAP1, IQGAP2, ISG15, ISLR, IST1, ITGA7, ITGAV, ITGB1, ITIH1, ITIH2, ITIH4, ITM2B, IVL, JAM2, JAM3, JCHAIN, JSRP1, JUP, KATNA1, KCTD12, KHK, KHSRP, KIAA0319L, KIRREL1, KIT, KITLG, KLC4, KLK1, KLK3, KLKB1, KNG1, KPRP, KRT1, KRT14, KRT18, KRT19, KRT2, KRT4, KRT78, KRT9, LACRT, LAIR1, LAMA4, LAMA5, LAMB1, LAMB2, LAMC1, LAMP1, LAMP2, LAMP3, LAP3, LASP1, LAYN, LBP, LCAT, LCN1, LCN2, LCP1, LDHA, LDHB, LDLR, LEAP2, LFNG, LGALS1, LGALS3, LGALS3BP, LGALS9, LILRA1, LILRA5, LILRB4, LITAF, LMAN2, LMNA, LMO7, LOC102724971, LPA, LRG1, LRP1, LRP12, LRP2, LRP3, LRRFIP1, LRRN4, LSAMP, LSR, LTA4H, LTBP1, LTBP2, LTBP4, LTF, LUM, LY6D, LY6H, LYPD3, LYPLA1, LYVE1, LYZ, MADCAM1, MAN1A1, MAN2B1, MANBA, MAP4, MAPK1, MARCKS, MASP1, MASP2, MAT2A, MB, MCAM, MDH1, MDH2, MDK, MEGF8, MEGF9, MELTF, MEP1A, MEPE, MGAM, MGAT1, MGAT5, MGP, MIA2, MIA3, MIEN1, MIF, MISP3, MITD1, MLEC, MME, MMP7, MMP9, MMRN1, MMRN2, MOCS2, MOG, MPIG6B, MPO, MPST, MPZ, MSLN, MSN, MST1, MT-CO2, MT1F, MT1H, MT1M, MT2A, MT3, MTHFD1, MTPN, MUC1, MUC20, MUC6, MUCL1, MX1, MXRA8, MYBPC1, MYDGF, MYH1, MYH11, MYH2, MYH7, MYH9, MYL12B, MYL3, MYL6, MYLK, MYOC, MZB1, NAA10, NAGA, NAGLU, NAPSA, NAXE, NBL1, NCAM1, NCAM2, NCAN, NCCRP1, NCSTN, NDUFAF5, NECTIN1, NECTIN2, NECTIN4, NEGR1, NEO1, NEU1, NGFR, NHERF1, NHLRC3, NID1, NID2, NIT2, NME1, NOTCH2, NOTCH3, NPC2, NPHS2, NPNT, NPTN, NRIP1, NRXN1, NSFL1C, NSG1, NTM, NTRK2, NUCB1, NUCLEOLIN, NUDT1, NUDT5, NUTF2, OAF, OGFOD3, OGFR, OGN, OLA1, OLFM4, OLFML3, OPCML, ORM1, ORM2, OSCAR, OSMR, OSTN, P4HB, PAM, PAPPA2, PARK7, PBLD, PCBD1, PCDH1, PCDH17, PCDHGC3, PCK1, PCOLCE, PCSK1N, PDAP1, PDCD1LG2, PDCD6IP, PDE3A, PDGFB, PDGFRB, PDIA3, PDIA4, PDLIM7, PDZK1, PDZK1IP1, PEBP1, PEBP4, PECAM1, PENK, PEPD, PFN1, PFN2, PGA4, PGAM1, PGC, PGD, PGK1, PGLS, PGLYRP1, PGLYRP2, PGM1, PHPT1, PI15, PI16, PI3, PIGR, PIK3IP1, PIP, PKLR, PKM, PLA2G15, PLA2G2A, PLAU, PLAUR, PLBD2, PLD3, PLG, PLIN3, PLPP1, PLS1, PLS3, PLSCR1, PNP, PODXL, PODXL2, POMC, PON1, PPIA, PPIB, PPL, PPP1R7, PPT1, PRAP1, PRCP, PRDX1, PRDX2, PRDX3, PRDX5, PRDX6, PRELP, PRG2, PRG4, PRKCB, PRKCSH, PRNP, PROCR, PROM1, PROM2, PROZ, PRR4, PRRT3, PRSS2, PRSS23, PRSS8, PSAP, PSCA, PSMA1, PSMA4, PSMA5, PSMA7, PSMB1, PTCD3, PTGDS, PTGR1, PTGR2, PTK7, PTMA, PTMS, PTPRD, PTPRG, PTPRJ, PTPRN, PTPRS, PTPRZ1, PTTG1IP, PUDP, PVR, PXDN, PYGL, QPCT, QPRT, QSOX1, RAB10, RAB11A, RAB14, RAB1A, RAB35, RAB5C, RAB7A, RAC1, RAD23B, RAN, RANBP1, RAP1B, RARRES2, RBP1, RBP2, RBP4, RDX, RECK, REG1A, REG1B, RETN, RGN, RHOA, RIDA, RNASE1, RNASE2, RNASE6, RNASET2, RNF13, RNF150, RNH1, ROBO4, ROR1, RPL23A, RPL28, RPL29, RPL34, RPL6, RPL8, RPS14, RPS19, RPS3, RRAS2, RRM2B, RTN4, RTN4RL2, RTRAF, S100A11, S100A12, S100A13, S100A2, S100A4, S100A6, S100A7, S100A8, S100A9, S100P, SAA1, SAA2, SBSN, SCARB2, SCARF2, SCG2, SCGB1A1, SCGB2A2, SCNN1A, SCPEP1, SCUBE1, SCUBE2, SDC1, SDC4, SDF4, SECTM1, SELENBP1, SELL, SEMA4B, SEMG1, SEMG2, SERPINA1, SERPINA3, SERPINA4, SERPINA5, SERPINA6, SERPINA7, SERPINB1, SERPINB3, SERPINB4, SERPINB5, SERPINC1, SERPIND1, SERPINF1, SERPINF2, SERPING1, SERPINI1, SFN, SFRP1, SFRP4, SGSH, SH3BGRL, SH3BGRL3, SHBG, SHISA6, SHMT1, SIAE, SIGLEC1, SIRPA, SIRPB1, SKP1, SLC12A1, SLC12A3, SLC17A5, SLC22A12, SLC23A1, SLC25A5, SLC2A5, SLC35F6, SLC36A2, SLC38A10, SLC39A14, SLC3A1, SLC3A2, SLC44A2, SLC47A1, SLC5A1, SLC5A10, SLC6A19, SLITRK1, SLK, SLPI, SLURP1, SLURP2, SMIM24, SMIM32, SMPDL3A, SMPDL3B, SNCG, SNX18, SOAT1, SOD1, SOD2, SOD3, SORCS2, SORD, SORL1, SORT1, SPARCL1, SPHKAP, SPINK1, SPINK5, SPINT1, SPINT2, SPOCK2, SPP1, SPRR1A, SPRR2D, SPRR3, SPTA1, SPTAN1, SRL, SSB, STC1, STX3, STXBP2, SULF2, SUMO4, SUSD2, SUSD5, TACSTD2, TAF10, TAGLN2, TALDO1, TARS1, TBCA, TF, TFF1, TFF2, TFF3, TFG, TGFBI, TGFBR1, TGFBR2, TGM1, TGM3, TGOLN2, THBD, THBS1, THBS2, THBS4, THY1, TIMP1, TIMP2, TINAG, TKFC, TKT, TLN1, TMED7, TMEM106A, TMEM273, TMPRSS2, TMSB4X, TNC, TNFRSF10C, TNFRSF12A, TNFRSF14, TNFRSF1A, TNFRSF1B, TNFSF13B, TNXB, TOR1AIP2, TPD52L2, TPI1, TPM1, TPM3, TPM4, TPP1, TRAP1, TRHDE, TRIM3, TSLIG1, TSPAN8, TTN, TTR, TTYH3, TUBA1A, TUBA4A, TUBA4B, TUBB4B, TWSG1, TXN, TXNDC5, TYMP, TYRO3, UACA, UBA1, UBA52, UBE2NL, UBE2V1, UCHL1, UFM1, UMOD, VAMP8, VASN, VAT1, VCAM1, VCAN, VCL, VCP, VDAC1, VDAC2, VGF, VIL1, VIM, VMO1, VNN1, VPS29, VPS4A, VPS4B, VSIG2, VSIG4, VSTM2A, VTN, VWA1, VWF, WFDC2, WNK1, XPNPEP2, YBX1, YBX3, YIPF3, YME1L1, YWHAB, YWHAE, YWHAG, YWHAH, YWHAQ, YWHAZ, ZFPL1, ZG16B, ZNF544, ZNF638
